Paper: PMC4302653
Source: Rummagene, which extracts columns of genes from supplementary tables. Genes are given as human symbols even where the study used another organism, and not in the table's order.

Column: jcmm0018-2488.nxml--Gene
Caption: USA. To screen for differences in gene expression profiles of wound associated genes in HO-**2**  Murine primers used for qPCRHO-1HO-2TNFCXCL-11Gr-1F4/80ACTA2GAPDH
Genes (5): TNF, ACTA2, GAPDH, HMOX1, HMOX2
